Paper: PMC6181206
Source: Rummagene, which extracts columns of genes from supplementary tables. Genes are given as human symbols even where the study used another organism, and not in the table's order.

Column: NIHMS78682-supplement-Supplementary_table_2.xlsx-Sheet1-Table_2_Direct_YAP_TAZ_target_genes_inhibited_by_JQ1
Genes (408): ADAMTS6 ADGRG6 ADRB2 AFAP1L1 AIMP2 AIRIM AKAP5 ALDH1A3 AMIGO2 ANKRD40 ANXA3 APIP ARSJ ASB1 ASF1B ATAD2 ATG3 ATL2 ATR AURKA B3GNT5 BAG2 BCAT1 BCL7A BICC1 BMAL2 BOD1 BRCA1 BUB1B BYSL C1QBP C21orf58 C9orf40 CAP2 CAPZA1 CAV1 CCBE1 CCDC137 CCDC15 CCDC85C CCNA2 CCT2 CDC20 CDC25A CDC6 CDCA2 CDCA4 CDCA5 CDH4 CDK6 CENPF CENPL CENPM CEP152 CEP55 CEP57 CEP57L1 CFAP20 CILK1 CIP2A CKAP2L CLIP1 CMIP CNOT10 CNOT9 COL4A1 COMMD2 CRY1 CSE1L CSF2 CYB5B DARS2 DCAF13 DDB2 DDX21 DDX31 DDX46 DDX56 DEK DIAPH3 DIS3L DKC1 DNAJA3 DNTTIP2 DPAGT1 DPH5 DTYMK DUSP16 DUSP7 E2F2 E2F3 ECT2 EDN1 EFTUD2 EIF2B5 EIF3D EIF3J EIF6 ERAL1 ERCC6L ERLIN1 ETS2 EXOSC2 FAF2 FAM216A FANCC FANCD2 FARSA FASTKD2 FBXO45 FGF1 FGF5 FOSL1 FRS2 FST GATA2 GEMIN4 GINS1 GJA1 GNL2 GNL3 GPATCH4 GRPEL1 GTF3C4 GTPBP4 H1-2 H2AC4 H2AX H2BC21 H3C10 H3C2 H4C8 HACD1 HAT1 HBEGF HIVEP1 HMGB1 HSPA14 HSPA9 IGHMBP2 IKBIP IL12A ILF3 IQGAP3 IRAK1 ISG20L2 ITGB2 IWS1 JAG1 KCTD9 KIAA1586 KIF14 KIF18B KIF20B KIF2C KLHDC4 KNL1 KNTC1 KPNB1 KRT80 LARP4 LETM2 LMNB2 LPAR1 LPP LSG1 LSM11 LSM3 LYPD1 MACIR MALSU1 MAP3K20 MCM3 MCM7 MED30 MEST MLH1 MRE11 MRPL24 MRPL9 MRRF MSANTD3 MSTO1 MTFP1 MTHFD1 MUTYH MYBL1 NAA15 NAA20 NAA25 NAE1 NALCN NASP NAT10 NCAPD2 NCEH1 NEDD4L NEMP1 NEXN NF2 NFKB1 NLRP3 NME1 NOB1 NOC3L NOL10 NOLC1 NOP14 NOP2 NOPCHAP1 NPM3 NRF1 NRM NSMAF NSMCE4A NTN4 NUCLEOLIN NUDCD1 NUF2 NUFIP1 NUP50 NUP85 NUP88 NUP93 NXT1 OGFRL1 OSR1 OTUD4 OXNAD1 PAICS PAK1IP1 PALS1 PAXX PCID2 PDCD11 PDCD1LG2 PDCD5 PDIK1L PDRG1 PEF1 PIGL PKN3 PLAU PLK2 PM20D2 PNPT1 POC1A POLA2 POLE3 POLR1A POLR1G PPAT PPIF PPP1R13L PPRC1 PRICKLE1 PRIM2 PRKCE PRMT5 PRORP PRPF4 PRR11 PSMC3IP PSMG1 PSMG3 PSRC1 PTGER4 PTGES3 PTPDC1 PTPN9 PVR PXK PYCR1 RAD18 RAI14 RBL1 RBM17 RBM22 RBM24 RBM8A RCAN1 RCC1 RFC2 RFC4 RFTN1 RHEB RMI1 RPF2 RPIA RPL7 RPP40 RPUSD2 RRM2 RRP1B RRS1 RTN4IP1 RUSC1 RUVBL2 SART3 SCLT1 SEH1L SENP3 SEPTIN11 SERTAD4 SF3A3 SF3B3 SFXN2 SFXN4 SGO1 SH2D4A SH2D5 SHMT2 SKA2 SLC20A2 SLC22A5 SLC25A32 SLC7A1 SLC7A6 SLF1 SMAGP SMC3 SMNDC1 SMTN SNAPC1 SNRPE SNRPF SOAT1 SOCS2 SPC24 SRBD1 SRSF1 SRSF2 SRSF3 SSR3 STK39 STMN1 SUPT16H SUV39H2 TAF5L TAGLN TBC1D4 TCOF1 TCP1 TDP1 TFAP4 TGFB2 THAP12 THBS1 THOC1 TIMELESS TIMM10 TIMM13 TIMM44 TIMM8A TK1 TLCD3A TMEM106C TMEM200B TMEM201 TMEM209 TMEM267 TNFAIP3 TOE1 TOP2A TPM1 TRA2B TRAF2 TRIM14 TRMT1 TRMT61A TROAP TSEN2 TTLL11 TUBA1B TUBA1C TUBB TUBB6 U2AF1 UBASH3B UBE2C UCK2 UHRF1 URB2 USP10 USP36 USP44 UTP11 UTP15 UTP20 UTP4 VSIG10 WDR62 WDR74 WRAP53 WSB2 WTAP WWC1 XPO5 ZCCHC4 ZCCHC8 ZMYND11 ZNF121 ZNF142 ZNF239 ZNF331 ZNF544 ZNHIT6 ZWILCH
